Paper: PMC7002419
Gene lists read by software from the paper's tables and supplementary files (Rummagene). Names were converted to human gene symbols, whatever the organism studied; row order is not kept.

Column: 41598_2020_Article_58732.nxml--Gene
Caption: on a MiniOpticon real-time PCR system (Bio-Rad, USA). The data were analyzed using the **2**  Oligonucleotide sequencesTGFB1VEGFAPDGFBCOL1A1COL3A1TIMP1TNFAIL1BACTB
Genes (9): ACTB, COL1A1, COL3A1, IL1B, PDGFB, TGFB1, TIMP1, TNF, VEGFA
